Paper: PMC5481880
Gene lists read by software from the paper's tables and supplementary files (Rummagene). Names were converted to human gene symbols, whatever the organism studied; row order is not kept.

Column: 12974_2017_Article_886.nxml--RD_1_day_Mean_SD
Caption: we subjected homogenates of normal and detached retinas to screening using proteomic arrays (Table **1**)  Normalized Cytokines and Chemokines Expression in Detached RetinasUntreated (n = 6)CXCL1CXCL2CXCL9CXCL10CXCL11CXCL12CXCL13CCL1CCL2CCL3CCL4CCL5CCL11CCL12CCL17IL-1αIL-1βIL-1raIL2IL-3IL-4IL-5IL-6IL-7IL-10IL-13IL-12 p70IL-16IL-17IL-23IL-27G-CSFGM-CSFM-CSFsICAM-1IFN-γTIMP-1TNF-aTREM-1C5/C5a
Genes (24): IL17A, CCL5, CCL17, CCL11, CXCL12, IL1RN, IL13, IL2, IL3, CCL3, IL4, CXCL1, IL10, IL5, CXCL13, CCL1, TREM1, CXCL11, TNF, CXCL10, CCL4, CXCL2, CXCL9, IL7
